Paper: PMC6546744 (part 7 of 11)
Gene lists read by software from the paper's tables and supplementary files (Rummagene). Names were converted to human gene symbols, whatever the organism studied; row order is not kept.

Column: 41467_2019_10307_MOESM5_ESM.xlsx-D341andD425-Unnamed_194
Caption: Across both lines, the essential genes exploited by BETi were enriched for members of **3**  Supplementary Data 3
Genes (10): SLC4A10, HSD17B4, TGM2, TTF2, TP53RK, USP53, HMMR, FOXA1, DNAJC4, STPG4

Column: 41467_2019_10307_MOESM5_ESM.xlsx-D341andD425-Unnamed_195
Caption: Across both lines, the essential genes exploited by BETi were enriched for members of **3**  Supplementary Data 3
Genes (10): HTATIP2, TRA2A, TCEAL9, HRAS, TIA1, DNALI1, M1AP, FRMD6, TWSG1, SLC4A4

Column: 41467_2019_10307_MOESM5_ESM.xlsx-D341andD425-Unnamed_196
Caption: Across both lines, the essential genes exploited by BETi were enriched for members of **3**  Supplementary Data 3
Genes (10): UBAC1, SMC2, TRAPPC6A, TK1, WDHD1, HTRA1, FUCA1, DNASE1L1, TEX55, HSD17B11

Column: 41467_2019_10307_MOESM5_ESM.xlsx-D341andD425-Unnamed_197
Caption: Across both lines, the essential genes exploited by BETi were enriched for members of **3**  Supplementary Data 3
Genes (9): WDR76, TRIM7, HUWE1, SNX5, HSPA1L, DOCK9, UBE4B, TMEM131, GABRB2

Column: 41467_2019_10307_MOESM5_ESM.xlsx-D341andD425-Unnamed_198
Caption: Across both lines, the essential genes exploited by BETi were enriched for members of **3**  Supplementary Data 3
Genes (10): TRMT6, YEATS4, ICAM1, HSPB6, DOK2, C3orf80, GADD45G, TMEM141, UBL3, SOCS3

Column: 41467_2019_10307_MOESM5_ESM.xlsx-D341andD425-Unnamed_199
Caption: Across both lines, the essential genes exploited by BETi were enriched for members of **3**  Supplementary Data 3
Genes (10): IFI35, UHRF1, DPP7, ZMYND19, HYAL1, SOCS4, TTC27, C4orf17, GALNT14, TMEM186

Column: 41467_2019_10307_MOESM5_ESM.xlsx-D341andD425-Unnamed_200
Caption: Across both lines, the essential genes exploited by BETi were enriched for members of **3**  Supplementary Data 3
Genes (10): IFI44L, SOD3, IFITM1, GAS2L3, DPPA2, SKIC3, TNRC6C, UNC119B, C4orf50, ZNF367

Column: 41467_2019_10307_MOESM5_ESM.xlsx-D341andD425-Unnamed_201
Caption: Across both lines, the essential genes exploited by BETi were enriched for members of **3**  Supplementary Data 3
Genes (10): TXLNA, SOX7, TRABD, ANXA2R, IFIT2, ZRANB2, DPPA3, UNG, IFITM3, CASTOR1

Column: 41467_2019_10307_MOESM5_ESM.xlsx-D341andD425-Unnamed_202
Caption: Across both lines, the essential genes exploited by BETi were enriched for members of **3**  Supplementary Data 3
Genes (9): C6orf118, IGF2R, DPPA4, GBA1, TRIOBP, IFITM2, VAPB, SPA17, TXN2

Column: 41467_2019_10307_MOESM5_ESM.xlsx-D341andD425-Unnamed_203
Caption: Across both lines, the essential genes exploited by BETi were enriched for members of **3**  Supplementary Data 3
Genes (8): TXNRD2, VRK1, TRMT1L, IGBP1, SPP1, DUSP19, GCC1, IKBKB

Column: 41467_2019_10307_MOESM5_ESM.xlsx-D341andD425-Unnamed_204
Caption: Across both lines, the essential genes exploited by BETi were enriched for members of **3**  Supplementary Data 3
Genes (9): SPTBN4, IQGAP1, NSD2, IKZF2, TUBG2, GGCT, C6orf141, DYNC2LI1, UBE2K

Column: 41467_2019_10307_MOESM5_ESM.xlsx-D341andD425-Unnamed_205
Caption: Across both lines, the essential genes exploited by BETi were enriched for members of **3**  Supplementary Data 3
Genes (9): DYNLRB2, TUBGCP2, IRAK2, USF1, INHA, SQLE, XRCC3, GJB6, FAM217A

Column: 41467_2019_10307_MOESM5_ESM.xlsx-D341andD425-Unnamed_206
Caption: Across both lines, the essential genes exploited by BETi were enriched for members of **3**  Supplementary Data 3
Genes (9): STEAP1, CFAP206, GNA11, DYNLT3, YWHAH, USP20, UBE2D3, INTS9, ITGA2

Column: 41467_2019_10307_MOESM5_ESM.xlsx-D341andD425-Unnamed_207
Caption: Across both lines, the essential genes exploited by BETi were enriched for members of **3**  Supplementary Data 3
Genes (9): IRGM, ZBTB14, ECH1, FAXC, UBE2E1, VARS1, ITGA3, GNG11, STEAP4

Column: 41467_2019_10307_MOESM5_ESM.xlsx-D341andD425-Unnamed_208
Caption: Across both lines, the essential genes exploited by BETi were enriched for members of **3**  Supplementary Data 3
Genes (9): STMN1, ZNF367, ECHDC3, UBE3B, VEZT, GOLGA7, TMEM244, ITGB4, ITM2A

Column: 41467_2019_10307_MOESM5_ESM.xlsx-D341andD425-Unnamed_209
Caption: Across both lines, the essential genes exploited by BETi were enriched for members of **3**  Supplementary Data 3
Genes (8): JAG1, UBR7, GPC4, ZWINT, VIPR1, SUV39H2, KATNAL2, EFHB

Column: 41467_2019_10307_MOESM5_ESM.xlsx-D341andD425-Unnamed_210
Caption: Across both lines, the essential genes exploited by BETi were enriched for members of **3**  Supplementary Data 3
Genes (7): EGFL6, TAC1, JAK1, GPCPD1, WDR33, KCNA4, VPS45

Column: 41467_2019_10307_MOESM5_ESM.xlsx-D341andD425-Unnamed_211
Caption: Across both lines, the essential genes exploited by BETi were enriched for members of **3**  Supplementary Data 3
Genes (7): JUP, WDR4, EHBP1, GPR19, TACC3, KCND2, VRK1

Column: 41467_2019_10307_MOESM5_ESM.xlsx-D341andD425-Unnamed_212
Caption: Across both lines, the essential genes exploited by BETi were enriched for members of **3**  Supplementary Data 3
Genes (8): KCNJ2, EHHADH, WARS1, GPR85, KCTD2, WDR48, TDRD1, KHDC3L

Column: 41467_2019_10307_MOESM5_ESM.xlsx-D341andD425-Unnamed_213
Caption: Across both lines, the essential genes exploited by BETi were enriched for members of **3**  Supplementary Data 3
Genes (8): TERF1, BLTP2, WDR90, MPIG6B, KCTD20, EID3, GRB14, WDR62

Column: 41467_2019_10307_MOESM5_ESM.xlsx-D341andD425-Unnamed_214
Caption: Across both lines, the essential genes exploited by BETi were enriched for members of **3**  Supplementary Data 3
Genes (8): GRIA3, KDM6B, NSD2, WIPI2, SAPCD1, KIF3B, ELF3, TFAP4

Column: 41467_2019_10307_MOESM5_ESM.xlsx-D341andD425-Unnamed_215
Caption: Across both lines, the essential genes exploited by BETi were enriched for members of **3**  Supplementary Data 3
Genes (8): C6orf47, WIPI2, TFB1M, HASPIN, ELMO1, YKT6, KLF10, PCLAF

Column: 41467_2019_10307_MOESM5_ESM.xlsx-D341andD425-Unnamed_216
Caption: Across both lines, the essential genes exploited by BETi were enriched for members of **3**  Supplementary Data 3
Genes (8): ZCWPW1, ELMO3, TGFBI, SOFU1, KLF4, KIAA0408, GSS, GET1

Column: 41467_2019_10307_MOESM5_ESM.xlsx-D341andD425-Unnamed_217
Caption: Across both lines, the essential genes exploited by BETi were enriched for members of **3**  Supplementary Data 3
Genes (8): ATOSA, TGFBR1, YWHAG, TRAPPC14, GTF2IRD1, KLF6, EMP1, ZNF157

Column: 41467_2019_10307_MOESM5_ESM.xlsx-D341andD425-Unnamed_218
Caption: Across both lines, the essential genes exploited by BETi were enriched for members of **3**  Supplementary Data 3
Genes (8): THBS2, KLHL24, GTF2IRD2, ZNF579, MEAK7, ZBTB48, ENPP3, CPED1

Column: 41467_2019_10307_MOESM5_ESM.xlsx-D341andD425-Unnamed_219
Caption: Across both lines, the essential genes exploited by BETi were enriched for members of **3**  Supplementary Data 3
Genes (7): THBS4, TEX47, ENTPD1, KIF14, KLHL29, GZMH, ZFP2

Column: 41467_2019_10307_MOESM5_ESM.xlsx-D341andD425-Unnamed_220
Caption: Across both lines, the essential genes exploited by BETi were enriched for members of **3**  Supplementary Data 3
Genes (6): ENTPD3, ZMYND19, THY1, KRT19, KLC4, GZMM

Column: 41467_2019_10307_MOESM5_ESM.xlsx-D341andD425-Unnamed_221
Caption: Across both lines, the essential genes exploited by BETi were enriched for members of **3**  Supplementary Data 3
Genes (6): HBEGF, ZKSCAN8, KLHL5, ETV1, TK1, KRT80

Column: 41467_2019_10307_MOESM5_ESM.xlsx-D341andD425-Unnamed_222
Caption: Across both lines, the essential genes exploited by BETi were enriched for members of **3**  Supplementary Data 3
Genes (7): C9, TMEM45A, EXOC4, L1CAM, HCN3, ZNF213, LAMB2

Column: 41467_2019_10307_MOESM5_ESM.xlsx-D341andD425-Unnamed_223
Caption: Across both lines, the essential genes exploited by BETi were enriched for members of **3**  Supplementary Data 3
Genes (7): FAIM2, CYSRT1, ZBTB21, LARS1, LDLR, TNFRSF1B, HERPUD2

Column: 41467_2019_10307_MOESM5_ESM.xlsx-D341andD425-Unnamed_224
Caption: Across both lines, the essential genes exploited by BETi were enriched for members of **3**  Supplementary Data 3
Genes (7): LEPROT, HEXIM2, AJM1, ZNF444, FAM111A, TNFSF11, LIMA1

Column: 41467_2019_10307_MOESM5_ESM.xlsx-D341andD425-Unnamed_225
Caption: Across both lines, the essential genes exploited by BETi were enriched for members of **3**  Supplementary Data 3
Genes (6): HGSNAT, TCAF1, LGALS3BP, SMIM26, TNNI3, CARNMT1

Column: 41467_2019_10307_MOESM5_ESM.xlsx-D341andD425-Unnamed_226
Caption: Across both lines, the essential genes exploited by BETi were enriched for members of **3**  Supplementary Data 3
Genes (5): PABIR2, LIPA, H1-2, TOP2A, LGALS8

Column: 41467_2019_10307_MOESM5_ESM.xlsx-D341andD425-Unnamed_227
Caption: Across both lines, the essential genes exploited by BETi were enriched for members of **3**  Supplementary Data 3
Genes (5): CARD19, LGMN, LIX1, TRIB3, FAM13A

Column: 41467_2019_10307_MOESM5_ESM.xlsx-D341andD425-Unnamed_228
Caption: Across both lines, the essential genes exploited by BETi were enriched for members of **3**  Supplementary Data 3
Genes (5): LGR4, TRIP13, SPACA9, FAM149A, HLA-DMA

Column: 41467_2019_10307_MOESM5_ESM.xlsx-D341andD425-Unnamed_230
Caption: Across both lines, the essential genes exploited by BETi were enriched for members of **3**  Supplementary Data 3
Genes (6): CACNA1C, ENTREP3, LOXL3, LIPA, HPD, TTF1

Column: 41467_2019_10307_MOESM5_ESM.xlsx-D341andD425-Unnamed_231
Caption: Across both lines, the essential genes exploited by BETi were enriched for members of **3**  Supplementary Data 3
Genes (6): TVP23A, TTK, LPAR4, HPS1, CACNA1F, LIPG

Column: 41467_2019_10307_MOESM5_ESM.xlsx-D341andD425-Unnamed_232
Caption: Across both lines, the essential genes exploited by BETi were enriched for members of **3**  Supplementary Data 3
Genes (6): LPAR6, LITAF, ERICH6, HSD17B11, CACNA1S, TUBB2A

Column: 41467_2019_10307_MOESM5_ESM.xlsx-D341andD425-Unnamed_233
Caption: Across both lines, the essential genes exploited by BETi were enriched for members of **3**  Supplementary Data 3
Genes (6): GASK1B, LRP1, UCP3, LMTK2, CACNA2D1, HSPA1A

Column: 41467_2019_10307_MOESM5_ESM.xlsx-D341andD425-Unnamed_234
Caption: Across both lines, the essential genes exploited by BETi were enriched for members of **3**  Supplementary Data 3
Genes (5): IFT25, DRC3, CACNG1, UHRF1, CALHM5

Column: 41467_2019_10307_MOESM5_ESM.xlsx-D341andD425-Unnamed_235
Caption: Across both lines, the essential genes exploited by BETi were enriched for members of **3**  Supplementary Data 3
Genes (5): HTATIP2, CACNG6, FAM3A, UNG, LRRC4B

Column: 41467_2019_10307_MOESM5_ESM.xlsx-D341andD425-Unnamed_236
Caption: Across both lines, the essential genes exploited by BETi were enriched for members of **3**  Supplementary Data 3
Genes (5): NXPE4, HYLS1, CALU, LRRC4C, UTS2R

Column: 41467_2019_10307_MOESM5_ESM.xlsx-D341andD425-Unnamed_237
Caption: Across both lines, the essential genes exploited by BETi were enriched for members of **3**  Supplementary Data 3
Genes (5): CILK1, CAMK2B, LRRN3, RIPOR1, UTY

Column: 41467_2019_10307_MOESM5_ESM.xlsx-D341andD425-Unnamed_238
Caption: Across both lines, the essential genes exploited by BETi were enriched for members of **3**  Supplementary Data 3
Genes (6): LOXL2, LRRTM2, IGF1R, VAV1, SACK1E, CAND2

Column: 41467_2019_10307_MOESM5_ESM.xlsx-D341andD425-Unnamed_239
Caption: Across both lines, the essential genes exploited by BETi were enriched for members of **3**  Supplementary Data 3
Genes (5): CAPN9, LRRTM3, LOXL4, CCN5, FASTKD1

Column: 41467_2019_10307_MOESM5_ESM.xlsx-D341andD425-Unnamed_240
Caption: Across both lines, the essential genes exploited by BETi were enriched for members of **3**  Supplementary Data 3
Genes (6): LPCAT3, FASTKD2, CAPRIN2, IL10RB, XRCC4, LSG1

Column: 41467_2019_10307_MOESM5_ESM.xlsx-D341andD425-Unnamed_241
Caption: Across both lines, the essential genes exploited by BETi were enriched for members of **3**  Supplementary Data 3
Genes (6): IL11, NAXD, FBP2, ZNF143, LRP1, LY96

Column: 41467_2019_10307_MOESM5_ESM.xlsx-D341andD425-Unnamed_242
Caption: Across both lines, the essential genes exploited by BETi were enriched for members of **3**  Supplementary Data 3
Genes (5): IL15RA, FBXO15, LYSMD1, CASKIN1, LRRFIP1

Column: 41467_2019_10307_MOESM5_ESM.xlsx-D341andD425-Unnamed_243
Caption: Across both lines, the essential genes exploited by BETi were enriched for members of **3**  Supplementary Data 3
Genes (5): LTBP3, LYSMD4, CASQ2, IL3RA, FBXO16

Column: 41467_2019_10307_MOESM5_ESM.xlsx-D341andD425-Unnamed_244
Caption: Across both lines, the essential genes exploited by BETi were enriched for members of **3**  Supplementary Data 3
Genes (5): FBXW7, MAPK10, IL5RA, CATSPER1, LYRM1

Column: 41467_2019_10307_MOESM5_ESM.xlsx-D341andD425-Unnamed_245
Caption: Across both lines, the essential genes exploited by BETi were enriched for members of **3**  Supplementary Data 3
Genes (5): CATSPERG, MAP2K3, FGR, IL6, MBNL2

Column: 41467_2019_10307_MOESM5_ESM.xlsx-D341andD425-Unnamed_246
Caption: Across both lines, the essential genes exploited by BETi were enriched for members of **3**  Supplementary Data 3
Genes (5): MCTS1, CBLC, INF2, MAP4, FIS1

Column: 41467_2019_10307_MOESM5_ESM.xlsx-D341andD425-Unnamed_247
Caption: Across both lines, the essential genes exploited by BETi were enriched for members of **3**  Supplementary Data 3
Genes (5): MARCKS, INHBA, CBLN1, MDH1B, FITM1

Column: 41467_2019_10307_MOESM5_ESM.xlsx-D341andD425-Unnamed_248
Caption: Across both lines, the essential genes exploited by BETi were enriched for members of **3**  Supplementary Data 3
Genes (5): INMT, MED24, MDFIC, FKBP10, CBS

Column: 41467_2019_10307_MOESM5_ESM.xlsx-D341andD425-Unnamed_249
Caption: Across both lines, the essential genes exploited by BETi were enriched for members of **3**  Supplementary Data 3
Genes (5): CBX8, INPP1, FKBP14, MEGF10, MEGF9

Column: 41467_2019_10307_MOESM5_ESM.xlsx-D341andD425-Unnamed_250
Caption: Across both lines, the essential genes exploited by BETi were enriched for members of **3**  Supplementary Data 3
Genes (5): MELTF, FKBP7, METTL15, ITGAL, TEKTL1

Column: 41467_2019_10307_MOESM5_ESM.xlsx-D341andD425-Unnamed_251
Caption: Across both lines, the essential genes exploited by BETi were enriched for members of **3**  Supplementary Data 3
Genes (5): ITPKC, MFSD6, FLAD1, CFAP65, ETFBKMT

Column: 41467_2019_10307_MOESM5_ESM.xlsx-D341andD425-Unnamed_252
Caption: Across both lines, the essential genes exploited by BETi were enriched for members of **3**  Supplementary Data 3
Genes (5): IVL, MGST1, CCDC110, MGAT4B, FLRT1

Column: 41467_2019_10307_MOESM5_ESM.xlsx-D341andD425-Unnamed_253
Caption: Across both lines, the essential genes exploited by BETi were enriched for members of **3**  Supplementary Data 3
Genes (5): FLRT3, ODAD1, OGA, KDM7A, MRTFB

Column: 41467_2019_10307_MOESM5_ESM.xlsx-D341andD425-Unnamed_254
Caption: Across both lines, the essential genes exploited by BETi were enriched for members of **3**  Supplementary Data 3
Genes (5): DRC7, JPH2, MGST1, MMACHC, FMR1NB

Column: 41467_2019_10307_MOESM5_ESM.xlsx-D341andD425-Unnamed_255
Caption: Across both lines, the essential genes exploited by BETi were enriched for members of **3**  Supplementary Data 3
Genes (5): FN3K, MOSPD1, MICAL2, AJUBA, CCDC142

Column: 41467_2019_10307_MOESM5_ESM.xlsx-D341andD425-Unnamed_257
Caption: Across both lines, the essential genes exploited by BETi were enriched for members of **3**  Supplementary Data 3
Genes (5): KEL, MPST, FOXS1, MKNK2, KASH5

Column: 41467_2019_10307_MOESM5_ESM.xlsx-D341andD425-Unnamed_258
Caption: Across both lines, the essential genes exploited by BETi were enriched for members of **3**  Supplementary Data 3
Genes (5): MLEC, FRRS1, DRC1, MRGPRE, CEMIP

Column: 41467_2019_10307_MOESM5_ESM.xlsx-D341andD425-Unnamed_259
Caption: Across both lines, the essential genes exploited by BETi were enriched for members of **3**  Supplementary Data 3
Genes (5): MRPL35, KIF15, FTSJ1, CCDC167, KMT2A

Column: 41467_2019_10307_MOESM5_ESM.xlsx-D341andD425-Unnamed_260
Caption: Across both lines, the essential genes exploited by BETi were enriched for members of **3**  Supplementary Data 3
Genes (5): KLF16, CCDC38, MT3, AFDN, FUNDC1

Column: 41467_2019_10307_MOESM5_ESM.xlsx-D341andD425-Unnamed_261
Caption: Across both lines, the essential genes exploited by BETi were enriched for members of **3**  Supplementary Data 3
Genes (5): CCDC42, KLF6, MMP24, MTERF2, FUNDC2

Column: 41467_2019_10307_MOESM5_ESM.xlsx-D341andD425-Unnamed_262
Caption: Across both lines, the essential genes exploited by BETi were enriched for members of **3**  Supplementary Data 3
Genes (5): KLHDC8A, NAV3, FUT1, MORC4, CFAP73

Column: 41467_2019_10307_MOESM5_ESM.xlsx-D341andD425-Unnamed_263
Caption: Across both lines, the essential genes exploited by BETi were enriched for members of **3**  Supplementary Data 3
Genes (5): KLHL21, MOV10, NCAN, EFCC1, G0S2

Column: 41467_2019_10307_MOESM5_ESM.xlsx-D341andD425-Unnamed_264
Caption: Across both lines, the essential genes exploited by BETi were enriched for members of **3**  Supplementary Data 3
Genes (5): NCKAP5, MPI, KRT4, GALE, CCDC60

Column: 41467_2019_10307_MOESM5_ESM.xlsx-D341andD425-Unnamed_265
Caption: Across both lines, the essential genes exploited by BETi were enriched for members of **3**  Supplementary Data 3
Genes (5): GALM, CCDC83, NDP, KRT71, MTA1

Column: 41467_2019_10307_MOESM5_ESM.xlsx-D341andD425-Unnamed_266
Caption: Across both lines, the essential genes exploited by BETi were enriched for members of **3**  Supplementary Data 3
Genes (5): KRT8, NEIL1, MVP, CFAP184, GAP43

Column: 41467_2019_10307_MOESM5_ESM.xlsx-D341andD425-Unnamed_267
Caption: Across both lines, the essential genes exploited by BETi were enriched for members of **3**  Supplementary Data 3
Genes (5): MYH9, CCKAR, NICN1, LAMB3, GCDH

Column: 41467_2019_10307_MOESM5_ESM.xlsx-D341andD425-Unnamed_268
Caption: Across both lines, the essential genes exploited by BETi were enriched for members of **3**  Supplementary Data 3
Genes (5): MYO1C, LAPTM4B, CCKBR, GDAP1L1, NIF3L1

Column: 41467_2019_10307_MOESM5_ESM.xlsx-D341andD425-Unnamed_269
Caption: Across both lines, the essential genes exploited by BETi were enriched for members of **3**  Supplementary Data 3
Genes (5): CCL3, MYOF, GDF15, NME7, LATS1

Column: 41467_2019_10307_MOESM5_ESM.xlsx-D341andD425-Unnamed_270
Caption: Across both lines, the essential genes exploited by BETi were enriched for members of **3**  Supplementary Data 3
Genes (5): CCND1, NAGLU, NMRAL1, LCE2B, GDF3

Column: 41467_2019_10307_MOESM5_ESM.xlsx-D341andD425-Unnamed_271
Caption: Across both lines, the essential genes exploited by BETi were enriched for members of **3**  Supplementary Data 3
Genes (5): LCN2, NOL4, GDF5, CCR10, NANOS1

Column: 41467_2019_10307_MOESM5_ESM.xlsx-D341andD425-Unnamed_272
Caption: Across both lines, the essential genes exploited by BETi were enriched for members of **3**  Supplementary Data 3
Genes (5): NOL8, NAV1, LGALS8, CCR3, GEMIN6

Column: 41467_2019_10307_MOESM5_ESM.xlsx-D341andD425-Unnamed_273
Caption: Across both lines, the essential genes exploited by BETi were enriched for members of **3**  Supplementary Data 3
Genes (5): NBL1, CCR5, NOP10, LIF, GHDC

Column: 41467_2019_10307_MOESM5_ESM.xlsx-D341andD425-Unnamed_277
Caption: Across both lines, the essential genes exploited by BETi were enriched for members of **3**  Supplementary Data 3
Genes (5): NFKBIA, LOXL3, NSUN6, CD207, GJB5

Column: 41467_2019_10307_MOESM5_ESM.xlsx-D341andD425-Unnamed_278
Caption: Across both lines, the essential genes exploited by BETi were enriched for members of **3**  Supplementary Data 3
Genes (5): CD248, NUDT13, LRP1, NLRC5, GLB1L2

Column: 41467_2019_10307_MOESM5_ESM.xlsx-D341andD425-Unnamed_279
Caption: Across both lines, the essential genes exploited by BETi were enriched for members of **3**  Supplementary Data 3
Genes (5): CD300E, LRRC27, NOTCH2, GLRA3, NUDT22

Column: 41467_2019_10307_MOESM5_ESM.xlsx-D341andD425-Unnamed_280
Caption: Across both lines, the essential genes exploited by BETi were enriched for members of **3**  Supplementary Data 3
Genes (5): OSBPL7, GMPPA, NPC2, LRRFIP1, CD300LG

Column: 41467_2019_10307_MOESM5_ESM.xlsx-D341andD425-Unnamed_281
Caption: Across both lines, the essential genes exploited by BETi were enriched for members of **3**  Supplementary Data 3
Genes (5): GNG11, CD302, LRRIQ4, NR1H3, OSGEPL1

Column: 41467_2019_10307_MOESM5_ESM.xlsx-D341andD425-Unnamed_282
Caption: Across both lines, the essential genes exploited by BETi were enriched for members of **3**  Supplementary Data 3
Genes (5): CD48, NR2F2, GNG2, LTB4R, P2RX7

Column: 41467_2019_10307_MOESM5_ESM.xlsx-D341andD425-Unnamed_283
Caption: Across both lines, the essential genes exploited by BETi were enriched for members of **3**  Supplementary Data 3
Genes (5): PAFAH2, NT5DC1, GNGT2, LTBP3, CD52

Column: 41467_2019_10307_MOESM5_ESM.xlsx-D341andD425-Unnamed_284
Caption: Across both lines, the essential genes exploited by BETi were enriched for members of **3**  Supplementary Data 3
Genes (5): GOLPH3L, NTAN1, CD58, LTBP4, PANK1

Column: 41467_2019_10307_MOESM5_ESM.xlsx-D341andD425-Unnamed_285
Caption: Across both lines, the essential genes exploited by BETi were enriched for members of **3**  Supplementary Data 3
Genes (5): CD79A, GOSR1, OPTN, LYNX1, PBX1

Column: 41467_2019_10307_MOESM5_ESM.xlsx-D341andD425-Unnamed_286
Caption: Across both lines, the essential genes exploited by BETi were enriched for members of **3**  Supplementary Data 3
Genes (5): ORAI3, CD83, PBXIP1, MAFK, CMKLR2

Column: 41467_2019_10307_MOESM5_ESM.xlsx-D341andD425-Unnamed_287
Caption: Across both lines, the essential genes exploited by BETi were enriched for members of **3**  Supplementary Data 3
Genes (5): GPR143, OSBPL3, MAP2K3, PCDH9, CD8A

Column: 41467_2019_10307_MOESM5_ESM.xlsx-D341andD425-Unnamed_289
Caption: Across both lines, the essential genes exploited by BETi were enriched for members of **3**  Supplementary Data 3
Genes (5): P4HB, MARVELD2, PCDHB2, GPX2, CDAN1

Column: 41467_2019_10307_MOESM5_ESM.xlsx-D341andD425-Unnamed_290
Caption: Across both lines, the essential genes exploited by BETi were enriched for members of **3**  Supplementary Data 3
Genes (5): CDH23, PCDHB5, MATR3, GPX8, PAK2

Column: 41467_2019_10307_MOESM5_ESM.xlsx-D341andD425-Unnamed_291
Caption: Across both lines, the essential genes exploited by BETi were enriched for members of **3**  Supplementary Data 3
Genes (5): MCFD2, PCYT1B, CDH7, GRB7, PARD6B

Column: 41467_2019_10307_MOESM5_ESM.xlsx-D341andD425-Unnamed_292
Caption: Across both lines, the essential genes exploited by BETi were enriched for members of **3**  Supplementary Data 3
Genes (5): MCPH1, CDH8, PDE1A, PARP12, GRIA3

Column: 41467_2019_10307_MOESM5_ESM.xlsx-D341andD425-Unnamed_293
Caption: Across both lines, the essential genes exploited by BETi were enriched for members of **3**  Supplementary Data 3
Genes (5): PBXIP1, PDE1C, METTL21A, CDK5R2, GRIK5

Column: 41467_2019_10307_MOESM5_ESM.xlsx-D341andD425-Unnamed_294
Caption: Across both lines, the essential genes exploited by BETi were enriched for members of **3**  Supplementary Data 3
Genes (5): PCBP2, CDKN2D, METTL6, GRN, PDE4B

Column: 41467_2019_10307_MOESM5_ESM.xlsx-D341andD425-Unnamed_295
Caption: Across both lines, the essential genes exploited by BETi were enriched for members of **3**  Supplementary Data 3
Genes (5): CEACAM3, PHKG2, GSTA4, MFAP3L, PDCD4

Column: 41467_2019_10307_MOESM5_ESM.xlsx-D341andD425-Unnamed_296
Caption: Across both lines, the essential genes exploited by BETi were enriched for members of **3**  Supplementary Data 3
Genes (5): GSTM1, PLAT, MFGE8, PDK4, CEACAM6

Column: 41467_2019_10307_MOESM5_ESM.xlsx-D341andD425-Unnamed_297
Caption: Across both lines, the essential genes exploited by BETi were enriched for members of **3**  Supplementary Data 3
Genes (5): SLC61A1, PDP1, PLD1, GSTM4, CEBPE

Column: 41467_2019_10307_MOESM5_ESM.xlsx-D341andD425-Unnamed_298
Caption: Across both lines, the essential genes exploited by BETi were enriched for members of **3**  Supplementary Data 3
Genes (5): MGAT2, PEG10, GSTT1, CELF4, PLIN2

Column: 41467_2019_10307_MOESM5_ESM.xlsx-D341andD425-Unnamed_299
Caption: Across both lines, the essential genes exploited by BETi were enriched for members of **3**  Supplementary Data 3
Genes (5): PML, PHF10, GTF2H4, CELF6, MGP

Column: 41467_2019_10307_MOESM5_ESM.xlsx-D341andD425-Unnamed_300
Caption: Across both lines, the essential genes exploited by BETi were enriched for members of **3**  Supplementary Data 3
Genes (5): MIPEP, PHLDA1, HAPLN3, CEMP1, POLD4

Column: 41467_2019_10307_MOESM5_ESM.xlsx-D341andD425-Unnamed_301
Caption: Across both lines, the essential genes exploited by BETi were enriched for members of **3**  Supplementary Data 3
Genes (5): HDAC6, MLYCD, CENPT, POLR2K, GSAP

Column: 41467_2019_10307_MOESM5_ESM.xlsx-D341andD425-Unnamed_302
Caption: Across both lines, the essential genes exploited by BETi were enriched for members of **3**  Supplementary Data 3
Genes (5): HDGFL1, PLPP7, PITPNM3, CERS3, MMP14

Column: 41467_2019_10307_MOESM5_ESM.xlsx-D341andD425-Unnamed_303
Caption: Across both lines, the essential genes exploited by BETi were enriched for members of **3**  Supplementary Data 3
Genes (5): CES1, HESX1, PLAAT3, MMP3, PPARGC1A

Column: 41467_2019_10307_MOESM5_ESM.xlsx-D341andD425-Unnamed_305
Caption: Across both lines, the essential genes exploited by BETi were enriched for members of **3**  Supplementary Data 3
Genes (5): CES5A, MRAP, H1-6, PPP2R5C, PLD1

Column: 41467_2019_10307_MOESM5_ESM.xlsx-D341andD425-Unnamed_306
Caption: Across both lines, the essential genes exploited by BETi were enriched for members of **3**  Supplementary Data 3
Genes (5): PLD3, PRAMEF8, MRPS18B, CFHR1, HLA-DMA

Column: 41467_2019_10307_MOESM5_ESM.xlsx-D341andD425-Unnamed_307
Caption: Across both lines, the essential genes exploited by BETi were enriched for members of **3**  Supplementary Data 3
Genes (5): HMG20A, MSX2, PRCP, CGN, PLIN2

Column: 41467_2019_10307_MOESM5_ESM.xlsx-D341andD425-Unnamed_308
Caption: Across both lines, the essential genes exploited by BETi were enriched for members of **3**  Supplementary Data 3
Genes (5): PRIM1, MT4, ARHGAP45, PMAIP1, CHAD

Column: 41467_2019_10307_MOESM5_ESM.xlsx-D341andD425-Unnamed_309
Caption: Across both lines, the essential genes exploited by BETi were enriched for members of **3**  Supplementary Data 3
Genes (5): PRPF31, PNMA2, HMMR, MTTP, CHD7

Column: 41467_2019_10307_MOESM5_ESM.xlsx-D341andD425-Unnamed_310
Caption: Across both lines, the essential genes exploited by BETi were enriched for members of **3**  Supplementary Data 3
Genes (5): CHP2, MUC13, PRR11, HNF1A, PNRC1

Column: 41467_2019_10307_MOESM5_ESM.xlsx-D341andD425-Unnamed_311
Caption: Across both lines, the essential genes exploited by BETi were enriched for members of **3**  Supplementary Data 3
Genes (5): HOGA1, POLD4, PRRC2A, MVP, CHRNA9

Column: 41467_2019_10307_MOESM5_ESM.xlsx-D341andD425-Unnamed_312
Caption: Across both lines, the essential genes exploited by BETi were enriched for members of **3**  Supplementary Data 3
Genes (5): POMGNT1, MXRA8, CHRNB1, HRAS, PTER

Column: 41467_2019_10307_MOESM5_ESM.xlsx-D341andD425-Unnamed_313
Caption: Across both lines, the essential genes exploited by BETi were enriched for members of **3**  Supplementary Data 3
Genes (5): CHST12, PLPP2, HSD17B11, PTN, MYADM

Column: 41467_2019_10307_MOESM5_ESM.xlsx-D341andD425-Unnamed_314
Caption: Across both lines, the essential genes exploited by BETi were enriched for members of **3**  Supplementary Data 3
Genes (5): CHST6, PUS3, HSPA1L, MYD88, PPDPF

Column: 41467_2019_10307_MOESM5_ESM.xlsx-D341andD425-Unnamed_315
Caption: Across both lines, the essential genes exploited by BETi were enriched for members of **3**  Supplementary Data 3
Genes (5): CIB4, MYO6, PYCR1, HSPB6, PPFIBP1

Column: 41467_2019_10307_MOESM5_ESM.xlsx-D341andD425-Unnamed_316
Caption: Across both lines, the essential genes exploited by BETi were enriched for members of **3**  Supplementary Data 3
Genes (5): HSPB8, RAB13, PPP1R21, CIITA, NCAN

Column: 41467_2019_10307_MOESM5_ESM.xlsx-D341andD425-Unnamed_317
Caption: Across both lines, the essential genes exploited by BETi were enriched for members of **3**  Supplementary Data 3
Genes (5): HYAL1, NCR1, RAD51B, CKM, PRDX5

Column: 41467_2019_10307_MOESM5_ESM.xlsx-D341andD425-Unnamed_318
Caption: Across both lines, the essential genes exploited by BETi were enriched for members of **3**  Supplementary Data 3
Genes (5): CLCA1, RAD54L, HELZ2, HYDIN, NSMCE3
